Paper: PMC1557989
Source: Rummagene, which extracts columns of genes from supplementary tables. Genes are given as human symbols even where the study used another organism, and not in the table's order.

Column: gb-2006-7-4-r33.nxml--Locus_link_ID
Caption: of particular interest because of the potential of these elements to cause disease. Table **3**  Repeat gap polymorphic variantsZFP36L2TDE2LCACNA1ADCP1BZNF384ATN1SMARCA2KIAA0476KIAA1946ABCF1NUMBLTHAP11NCOA3TMC4MAGEF1NRD1PRKCSHGRWD1ACIN1LIG1PODXL2APLP2RPL14BTBD2RBM23FLIICAPNS1SRPXCHRNA3MOGDDX54MKI67IPGPC3CKAP4PCGF6KRT16MLLT3
Genes (37): ABCF1 ACIN1 APLP2 ATN1 BTBD2 CACNA1A CAPNS1 CHRNA3 CKAP4 DCP1B DDX54 DENND4B FAM171B FLII GPC3 GRWD1 KRT16 LIG1 MAGEF1 MLLT3 MOG NCOA3 NIFK NRDC NUMBL PCGF6 PODXL2 PRKCSH RBM23 RPL14 SERINC2 SMARCA2 SRPX THAP11 TMC4 ZFP36L2 ZNF384
